Paper: PMC9887031
Source: Rummagene, which extracts columns of genes from supplementary tables. Genes are given as human symbols even where the study used another organism, and not in the table's order.

Column: DataSheet1.docx-0-Genes
Caption: Click here for additional data file
Genes (275): CWH43, CXCL10, AKR1C1, DGAT2, CRYAB, CD1E, CCL19, BPIFC, SPRR2B, CLIC3, CNFN, BBOX1, SBSN, COMP, SULT2B1, RASSF2, STEAP4, NRAP, GZMK, SORCS2, KAT2B, DSC2, IVL, CD1A, MND1, CDKN2B, SPINK7, RDH12, SERPINB12, KLK12, SPRR1B, KRT78, KRT6B, AKR1C3, SELL, STX11, CXCR3, CCDC69, ALOX12B, LCE3D, TMEM45B, CCL21, CLCA4, TMEM45A, CCL22, KLK13, LCN2, PLA2G2A, PRR9, CRNN, RIMS3, PLA2G3, CRCT1, S100B, HAL, FCGBP, KCND3, TMEM86A, AURKB, VSIG10L, S100P, KLK5, NSG1, KLK7, RSAD2, RAET1E, CDA, CD8A, HLA-DPA1, SPRR2G, CD27, SAMD9, DSC1, KLK11, IL2RG, MUCL1, SLCO2A1, DSG1, KRT2, MYO1G, FLG, PRSS27, SDR9C7, CLDN17, KLK14, CD5, LYPD5, TGM1, TMPRSS13, CEACAM6, ZNF750, LY6D, ANKRD35, FMOD, ABCA12, FGL2, POF1B, LYPD3, CSF2RB, MUC15, MFAP4, CHI3L2, TMEM79, HES2, CST7, SERPINB3, RNASE7, VCAM1, DIO2, CLEC10A, CCR7, S100A7, DMKN, HLA-DPB1, MB, CYP4F22, SERPINB13, RASGRP1, FOXN1, TPSB2, RFC4, S100A8, KRT10, LRRC15, CKS2, CALML5, POU3F1, WFDC12, PI3, A2ML1, HLA-DQB2, FPR3, CXCL9, FCER1A, CPA3, FLG2, MYBPC2, KRT18, ENDOU, TPSAB1, SLC24A3, CD79A, SYNPO2, ALDH3B2, CRABP2, PCDH1, CD36, SLPI, SERPINB4, THBS4, CYP4F11, SPRR1A, APCDD1, SPNS2, CYP7B1, IGLL5, SPINK6, MMP3, NUF2, WFDC5, IL2RB, LTB, CXCL11, GAS7, ELOVL4, SLC39A2, CD3E, SLC6A14, LCE2B, PBK, KRTDAP, AQP3, LIMCH1, SPINK5, HLA-DRA, GSTA1, MYH2, CEACAM5, BLNK, PTPRC, SLC5A1, ZNF185, PGLYRP3, TMPRSS11D, KRT8, IDO1, SLURP1, CALB1, FABP4, S100A12, PDZK1IP1, CD207, IRF8, ASPRV1, MMP1, LYZ, FGFBP2, CHI3L1, NIPAL4, COL17A1, SCNN1B, NCOR2, RDH16, RAC3, AOC1, CST6, PLA2G4F, P2RY13, PLEK, KRT6A, SLC22A3, CDSN, MMP28, PNLIPRP3, KRT23, RHCG, CXCL14, EPCAM, KRT16, ANKRD22, CASP14, WNT10A, CCR5, F13A1, FABP5, S100A7A, RPL39L, PPP2R2C, KLK6, CD2, PRELP, TGM5, KLK8, NTS, SLC28A3, RPTN, FLRT3, PLA2G2F, CD74, LY6G6C, CA2, FST, CXCL13, CYSRT1, HLA-DQA1, UBE2T, CD1C, WNT4, PGLYRP4, MAL, BNIPL, KRT80, CCL24, S100A9, GPR15LG, LYNX1, CARD18, IL36RN, ACER1, KRT1, SCEL, UPK1B, USP2, KLK10, GJB2, CAPNS2, XBP1, ARL14, KRT75, GJB6, SERPINB7, IGFL1, DPT, PPL, SLAMF7

Column: DataSheet1.docx-1-Genes
Caption: Click here for additional data file
Genes (121): CRNN, CD5, S100B, KAT2B, TPSB2, S100A12, FOXN1, KRT18, VSIG10L, RDH12, RPTN, P2RY13, FCGBP, KLK10, RASGRP1, CD27, MUC15, BNIPL, ENDOU, SLC5A1, PDZK1IP1, CRCT1, KRT80, KRT8, LCE3D, CKS2, TMPRSS11D, ACER1, CD3E, SERPINB7, SBSN, CD1C, CLCA4, AKR1C3, SPRR1A, LYNX1, CLDN17, LCE2B, CCR7, ANKRD22, SPRR1B, APCDD1, KLK12, AURKB, SLCO2A1, LY6G6C, KLK14, FCER1A, SLC24A3, S100A7, GPR15LG, CALML5, PLA2G3, PRSS27, CAPNS2, CD79A, SPRR2B, PGLYRP4, IL2RG, FMOD, AOC1, SPRR2G, CNFN, CSF2RB, FST, S100A9, SPINK6, IVL, SCEL, POF1B, UBE2T, RPL39L, RIMS3, SDR9C7, TGM5, SPINK5, SPINK7, CD2, CD1E, ALOX12B, SLC6A14, CCR5, TMEM79, SLPI, SLURP1, KLK11, ASPRV1, NUF2, PI3, CCL22, LTB, CCL21, CST7, BPIFC, TPSAB1, POU3F1, RFC4, IGLL5, A2ML1, CYSRT1, PBK, SPNS2, RASSF2, NCOR2, LYPD3, KRT78, S100A7A, CXCR3, CEACAM5, CPA3, TMPRSS13, BLNK, CD1A, MND1, CDSN, KLK6, WFDC12, PLA2G2F, IL36RN, TMEM86A, CLEC10A
